Source: Rummagene, which extracts columns of genes from supplementary tables. Genes are given as human symbols even where the study used another organism, and not in the table's order.

Genes (429): A2M, A3GALT2, AAGAB, AAMDC, ABCA3, ABHD17C, ABHD2, ACKR1, ACSL6, ACTBL2, ACTC1, ADAD2, ADAM29, AFF1, AKNAD1, ALDH1A1, ALDH3B1, ANAPC5, ANK1, ANKRD12, ANKRD42, ANKRD65, ANO1, ANO6, APP, ARHGAP42, ARHGEF1, ARHGEF7, ARIH2, ASAH1, ASB16, ASPH, ASTN2, ATL3, ATP13A3, ATPAF2, AVL9, AZIN1, B3GNT8, BEGAIN, BHLHE22, BNC1, BOK, BRCA1, C16orf95, C1QTNF6, C22orf39, CACNA2D1, CALCRL, CALML3, CAMTA1, CAVIN2, CBLL2, CC2D2B, CCDC178, CCDC25, CCDC60, CCDC90B, CCNDBP1, CCNJ, CD27, CD63, CDC42EP3, CDK14, CDKL3, CDKN2A, CDKN2B, CDON, CEBPA, CERS2, CFAP410, CFLAR, CHKA, CHRNA4, CIBAR1, CLDN10, CLEC4D, CLIC2, COA6, CORIN, CPB1, CREBL2, CROCC, CROCC2, CRTAP, CS, CTCF, CUL9, CYFIP2, CYP11A1, CYP2D6, CYP4A22, CYTH2, DACH2, DARS1, DCAF6, DCST1, DENND2B, DENND6B, DHDDS, DIAPH1, DIRAS3, DKKL1, DLG5, DLGAP1, DNAH3, DNAJC19, DPH6, DPM2, DRC11, DRC4, DRC9, DSG4, DSPP, DTD2, EDIL3, EFCAB14, EIF4E, ELOVL2, ENDOU, ENDOV, ENO4, ENTPD1, EOLA1, EPB41L4A, EPB42, EPHX1, EPN3, ERO1A, ESRRB, ETNK2, EVPL, EXD2, EXOSC10, EXTL3, EYA1, EYA4, EYS, FAAH2, FADD, FAM110B, FAM111A, FAM117A, FAM13A, FAM13B, FAM169A, FAM20A, FAM53B, FBXW8, FGF10, FHL2, FLNB, FMN2, FOXN3, FREM3, FRMD6, FZD6, G0S2, GALK2, GALNT10, GALNT2, GALNT7, GARIN4, GASK1B, GDE1, GHITM, GJB3, GLT1D1, GNA11, GNAS, GNG12, GNPNAT1, GPR55, GRAMD2B, GREM1, GRIN3B, GRM7, GSPT1, H2AZ1, HEATR5A, HECA, HEXIM1, HEXIM2, HHAT, HLF, HMGCR, HNF1A, HNRNPUL1, HOXA10, HOXA4, HOXB2, HOXB3, HOXB4, HOXC11, HOXD9, HPD, HPN, HSH2D, ICAM4, IER2, IFT140, IFT38, INO80, IPO9, IQSEC3, IST1, ITCH, ITPR1, KATNAL2, KBTBD11, KCNC2, KCNE2, KCNJ8, KCNMB2, KCTD1, KDM2B, KHDC1, KIF25, KIRREL3, KLC2, KLF3, KLHDC8A, KRT23, KRT86, LARS1, LCMT1, LDLRAD4, LETM2, LILRB3, LIPE, LMO7, LOC400499, LRRC8B, LRRC9, LY6E, MAGI2, MAP2K1, MAPK15, MARK4, MAST4, MCM9, MEP1B, MFAP3L, MGAT5B, MIA2, MIER3, MON2, MORF4L1, MPDU1, MPND, MRI1, MRPL4, MSH2, MSH6, MTA1, MUC12, MUC5B, MYH11, MYL6, MYL6B, MYO18A, MYO3B, NAALADL2, NDST3, NEK11, NFATC3, NGLY1, NINJ2, NR5A2, NTM, NTN5, NUDT3, NXPH3, OBSL1, OCA2, OR2A1, P2RX6, PAPPA2, PARP11, PCGF3, PCSK6, PDZD9, PER2, PGM5, PIEZO1, PIK3IP1, PINK1, PITPNB, PKP4, PLAC8L1, PLBD1, PLCL1, PLCZ1, PLEKHM1, PLEKHM2, PNPO, POLE2, POPDC1, POR, POU2F2, PPARGC1A, PPHLN1, PPP6C, PRKAB1, PRMT1, PRPH, PRR11, PRR36, PSMG3, PTOV1, PTPRG, PTPRQ, PXT1, PYGO2, RAB6A, RAD50, RALA, RAP1GAP2, RAP1GDS1, RASSF8, RB1CC1, RBBP8, RBP2, RCAN3, RDH10, RDH13, RELN, RFTN1, RHOBTB3, RIMS2, RNF13, RNF157, RNF166, RNPEP, ROCK2, RUMY2, RUNX2, RUSC1, RYR3, SCAND3, SCTR, SEC23A, SELENON, SEMA3F, SERTAD4, SESN3, SGCA, SHC1, SHQ1, SIL1, SINHCAF, SKAP1, SLC18A2, SLC1A7, SLC30A4, SLC35B1, SLC35E4, SLC46A1, SLCO5A1, SLX4IP, SMCO4, SMPDL3B, SNCA, SNTB1, SNX16, SNX27, SOCS2, SORBS3, SPG7, SPINT1, SRPK2, ST6GALNAC2, ST7, STAT4, STEAP1, STPG4, STXBP2, SUGCT, SYT1, TAOK1, TAP1, TCP11L1, TES, TEX26, TICAM2, TIMP4, TMEM11, TMEM132D, TMEM220, TMEM64, TMEM82, TRIM41, TSBP1, TSKU, TSPAN16, TTBK2, TTN, UBAP1, UBE2D4, UBQLN1, UBR5, UNC13C, UNC45B, USP3, USP45, UTP14A, UVRAG, VEPH1, VIPR2, VLDLR, VNN2, VPS52, VPS9D1, WASF3, WT1, XRRA1, ZBED3, ZFHX3, ZFPM1, ZNF213, ZNF277, ZNF407, ZNF433, ZNF497, ZNF516, ZNF571, ZNF667, ZNF80, ZNF90
Column: 41598_2017_17811_MOESM2_ESM.xls-PC_NAT_pairs-Unnamed_144
Caption: Supplemental File 2

Genes (717): A1BG, AAMDC, ABCA12, ABCA3, ABHD3, ACADM, ACBD3, ACKR1, ACOT6, ACTBL2, ACTG1, ACTR6, ADAMTS9, ADAP2, ADCY3, ADH1A, ADH4, ADH6, ADIPOQ, ADIRF, AFF3, AKAP13, ALDH1A1, ALDH1L1, ALDH3B1, ANGPTL4, ANK1, ANKRD17, ANKRD28, ANO6, AP1G2, APBA1, APBB3, APP, AQP2, AQP5, ARHGAP28, ARHGEF2, ARHGEF7, ARIH2, ARMC5, ASB16, ASH1L, ASIP, ASPH, ASPHD1, ATAD2, ATG10, ATL3, ATP13A3, ATP2A1, ATP5IF1, ATP5PO, ATP6V0E2, ATP8B1, ATXN7L3, AVL9, AZIN1, B4GALT1, B4GALT6, BACC1, BAIAP2L2, BCAN, BCL7C, BET1L, BICDL2, BNC2, BOK, BSG, C10orf95, C14orf93, C22orf39, C3orf62, CABLES1, CACNG4, CADM3, CAMK2G, CARD14, CAV2, CAVIN2, CBR3, CBX5, CCAR2, CCDC158, CCDC183, CCDC25, CCDC85A, CCDC85C, CCN2, CCND2, CCNE2, CCNYL1, CD101, CD151, CD48, CD63, CD96, CDC27, CDH12, CDH13, CDKL3, CDKN2A, CDKN2B, CEACAM1, CEACAM16, CEACAM19, CEACAM8, CEBPA, CEP250, CEP57, CERS5, CFAP418, CHL1, CHTOP, CIBAR1, CIITA, CLASP1, CLDN14, CLIP3, CLN8, CLRN1, CLSTN3, CLTA, CNPY2, CNPY4, COG7, COL15A1, COL4A2, COPG2, CORO1A, COX20, CPE, CPSF4, CRACR2B, CREBL2, CRLF3, CRTAP, CRTC3, CS, CSMD1, CSNK1G2, CSNK2A3, CSRP1, CTBP1, CTXN2, CXCL17, CYP1B1, CYP2U1, CYP4A22, CYP4Z1, CYREN, D2HGDH, DAAM2, DARS1, DCST1, DDX11, DDX59, DENND3, DGAT2, DGUOK, DHRS4, DHRS4L2, DHX29, DIAPH1, DIPK2B, DKKL1, DLEU7, DLG3, DLGAP1, DMP1, DMXL2, DNAI2, DNASE1L2, DNPEP, DOCK9, DORIP1, DOT1L, DSCAM, DSEL, DSPP, DTNB, DYNLL1, DYNLRB2, E4F1, EDRF1, EEA1, EEF1D, EFCAB14, EGFL7, EGFLAM, EGR3, EHBP1, EHMT2, EIF2B4, EIF4B, ELF3, ELN, ELOVL6, EMX2, ENO4, ENTHD1, EOGT, EOLA2, EPB42, EPHX1, ERAP1, ERICH6, ERVV-1, EXOSC4, F11, FAAH2, FAM111A, FAM151B, FAM168A, FAM174B, FAM240C, FASTKD5, FBP2, FBXL16, FBXL19, FBXL22, FBXO24, FCHO2, FDPS, FER1L6, FGF13, FGF14, FLG, FLG2, FLI1, FLYWCH1, FMO5, FNDC1, FOXD3, FOXJ1, FOXN3, FRY, FXYD6, G0S2, GABRP, GALNT18, GALNT7, GASK1B, GCFC2, GDE1, GIPC1, GLRX5, GOLGA8M, GOLM2, GON4L, GPR146, GPR84, GPT, GRM7, GTF2H2C, GTF3C2, GTSF1, H3-3A, HAND2, HDAC3, HEATR5A, HEBP1, HERC3, HES6, HEY2, HHAT, HID1, HK2, HLA-F, HLCS, HMGCR, HMGN3, HORMAD2, HOXA1, HOXA2, HOXD3, HOXD8, HOXD9, HRNR, HS2ST1, HSD11B1, HSF1, HSP90B1, HSPA12A, HTR2C, IFITM2, IFRD1, IFT38, IGSF6, IL32, IL6, INKA2, INO80, INTS9, IQSEC3, IRAK3, ITGA5, KANSL1, KBTBD11, KCNAB1, KCNJ2, KCNJ8, KCNMB1, KCTD13, KCTD14, KCTD21, KCTD7, KDM4A, KDM4C, KDR, KDSR, KIF23, KIF26B, KIF2C, KLC2, KLF16, KLHDC1, KLHL2, KMT2C, KTN1, L3MBTL4, LAMA2, LAMA4, LAMC1, LBX2, LDB2, LEF1, LETM2, LGALS8, LGR4, LHX4, LIAT1, LIFR, LIPE, LIPT2, LMNTD2, LOC730098, LOXL1, LOXL2, LPIN2, LPP, LRATD2, LRIG2, LRRC34, LRRC8B, LY6E, LYRM9, MAGI2, MAMDC2, MAP2K6, MAP3K13, MAP3K4, MAP4K3, MAPK15, MAPRE1, MAPT, MARCHF1, MARK1, MAZ, MBLAC1, MBNL1, MCM3AP, MDM2, MED14, MED8, MEF2C, MELTF, MFAP5, MIA3, MIDEAS, MIGA1, MINDY2, MLEC, MMADHC, MMP2, MMP20, MMP24, MTA1, MTMR3, MVP, MYCBP, MYLK, MYNN, MYO1B, MYO1D, MYO1H, MYO3B, MYO7B, MYO9A, MYO9B, N4BP2, NAA11, NANP, NAP1L1, NAV2, NCALD, NCK2, NDFIP2, NDUFB6, NDUFS7, NEBL, NEDD9, NEK11, NEXN, NFATC3, NFE2, NFE2L3, NFIB, NGF, NINJ2, NMBR, NMNAT3, NPHP3, NPRL3, NPY4R, NR1H2, NR2F2, NR3C2, NRDC, NRSN2, NSUN3, NTM, NUAK1, NUDT3, OBSCN, OCLN, OIP5, OPLAH, OSGEPL1, OXCT1, P4HTM, PACRG, PAQR3, PAQR5, PARD6G, PARP16, PAXIP1, PCED1B, PCOLCE, PDE2A, PDE6B, PDE9A, PDXDC1, PDZRN3, PDZRN4, PEBP4, PELI1, PER2, PFKFB3, PGAP6, PGM5, PHB2, PHC3, PICK1, PILRB, PLCL1, PLCZ1, PLD5, PLEKHH2, PMM2, PNPLA2, POR, POT1, PPM1F, PPP1R12A, PPP1R16A, PPP1R26, PPP1R3B, PPP3CC, PRICKLE2, PRKCZ, PROSER3, PRPF31, PRR11, PRRT2, PRRT3, PRSS22, PRSS23, PSMA8, PSMD14, PSMG3, PTPRT, PVR, PXDC1, PXN, PXYLP1, PYCR1, RAB11B, RAB5B, RAB6C, RABGEF1, RABL2B, RABL6, RAMP2, RB1CC1, RBM26, RBM4B, RBMS3, RBP1, RBP2, RBPMS, REV3L, REXO1, RFFL, RFPL1, RFX2, RHBDL2, RHCE, RHD, RHOBTB2, RHOBTB3, RHOXF1, RNF144A, RNF157, RNF166, RNF186, RNF215, RNF217, RNPEP, RNPS1, RPL23A, RPS6, RPS6KB2, RPS8, RSPO2, RUFY3, RUFY4, RUNDC3A, RUNX2, RUSC1, S100A1, SANBR, SAPCD2, SCP2, SCUBE2, SEC14L2, SEC14L6, SELENOM, SESN1, SFTPD, SGMS2, SH2B1, SH3PXD2A, SHFL, SIAH2, SIGLEC10, SIRT5, SKAP1, SLC12A1, SLC12A6, SLC12A9, SLC14A2, SLC16A1, SLC22A4, SLC22A5, SLC25A5, SLC2A9, SLC30A4, SLC39A1, SLC39A12, SLC8A1, SLIT3, SLX4IP, SMARCA5, SMARCD3, SMIM22, SNAI3, SNX24, SOCS2, SORBS3, SORL1, SOX12, SOX6, SOX9, SPATA32, SPATA6, SPDYE3, SPEN, SPINT1, SPMIP5, SRGAP1, SRRM2, SRSF11, SSTR5, ST3GAL3, ST6GALNAC2, STAG2, STAP2, STARD7, STAU1, STK24, STX3, STXBP2, SUV39H1, SVIP, SYNM, SYNPR, SYT2, TADA2B, TANC2, TATDN1, TBC1D14, TBX2, TCEA1, TDRKH, TENM2, TENM3, TENM4, TES, TFAP2A, THAP8, THBS1, THBS2, THBS3, THSD7A, TICAM2, TIMP4, TIPARP, TJP1, TMCO1, TMED2, TMED7, TMED7-TICAM2, TMEFF2, TMEM131, TMEM181, TMEM220, TMEM26, TMF1, TMOD3, TMPO, TMPRSS11A, TMPRSS11D, TMPRSS11F, TNFRSF10A, TNK2, TNKS2, TNS2, TP53RK, TPST1, TPT1, TRAF3IP2, TRHDE, TRIM47, TRNAU1AP, TRPM2, TTC23, TTC23L, TTC39A, TTLL10, TTN, TUBA1B, TWIST1, TXNDC5, U2SURP, UBA3, UBE2I, UBOX5, UBQLN1, UBR5, UBTF, UBXN10, UBXN6, UFD1, UGT2B11, UPK2, USP3, UVRAG, VLDLR, VPS52, WDFY3, WDR24, WDR81, WDR86, WIPI1, WT1, WWP1, XPC, XYLT1, YPEL4, YY1AP1, ZBED3, ZBTB37, ZBTB38, ZBTB46, ZFHX2, ZFYVE9, ZKSCAN7, ZNF205, ZNF213, ZNF260, ZNF286A, ZNF318, ZNF337, ZNF350, ZNF354C, ZNF385A, ZNF385D, ZNF420, ZNF429, ZNF486, ZNF497, ZNF506, ZNF529, ZNF573, ZNF589, ZNF660, ZNF667, ZNF688, ZNF710, ZNF726, ZNF747, ZNF785, ZNF80, ZNF814, ZNF83, ZNF90
Column: 41598_2017_17811_MOESM2_ESM.xls-PC_NAT_pairs-Unnamed_145
Caption: Supplemental File 2

Genes (523): ABCA12, ABHD17C, ACMSD, ACOT6, ACP4, ACTBL2, ADA2, ADAM17, ADAMTS9, ADGB, AEBP2, AKAP13, ALOX5, ANK1, ANKRD28, ANKRD55, APBA1, APC2, AQP2, AQP5, ARHGAP11A, ARHGAP28, ARHGEF35, ARHGEF38, ARHGEF7, ARMCX3, ASB15, ASB6, ASF1B, ATL3, ATP2C2, ATP6V0E2, ATP7B, ATP8B1, B4GALT1, BACC1, BAIAP2L1, BCAS1, BCAS4, BCDIN3D, BHLHE40, BLNK, BMP8A, BNC2, BRCA1, BRSK1, BZW2, C10orf67, C12orf56, C1orf167, C3orf62, C4B, CA2, CABYR, CALHM6, CAPN9, CAPS, CARMIL1, CBLL2, CCAR2, CCDC13, CCDC146, CCDC158, CCDC25, CCDC30, CCDC57, CCDC60, CCDC85C, CCN2, CCNE2, CCNF, CCNY, CCNYL1, CD37, CD48, CDC14A, CEACAM1, CELF3, CENPF, CENPS, CEP57, CERS5, CFAP20DC, CFAP44, CFAP73, CHD4, CHRNA4, CHRNB4, CHST1, CHST6, CIBAR1, CLEC12B, CLEC18C, CLHC1, CLMB, CLSPN, CMYA5, CNPY2, COL15A1, COPG2, CORIN, COXFA4L3, CPEB2, CREBL2, CRYGN, CSMD2, CSNK1G2, CSNK2A3, CSRP3, CTNNA2, CXCL17, CXCR5, CYFIP2, CYP1B1, CYP4F22, CYP4Z1, CYP51A1, CYREN, D2HGDH, DDAH1, DDN, DENND1B, DHRS13, DIAPH1, DIRAS3, DMXL2, DNAI2, DNAI4, DNAJC1, DORIP1, DOT1L, DRC4, DTL, DUSP16, E2F5, E2F8, EDIL3, EGFLAM, EHD4, ELOVL6, EMX2, ENPP1, ENTPD7, EPS8L3, ESRRB, ETNK2, ETV4, EVPL, EXOSC4, EYA1, F11, FAAH2, FAM169A, FAM222A, FAP, FBXL16, FBXW8, FCGR3A, FCHO2, FCMR, FGD6, FGF12, FGF13, FGF14, FKBP4, FLG, FLG2, FOXJ1, FOXM1, FOXO6, FRAT2, FSIP1, GAD1, GALNT18, GGCT, GJD4, GLIS2, GLRA1, GOLM2, GPR61, GPR84, GRB2, GREM1, GRHL3, GRM3, GRM6, GRTP1, GSTM3, GUCY2C, GZMK, H2AZ1, HCN4, HDAC3, HDAC9, HERC3, HES6, HHAT, HID1, HIF1A, HLA-DQB1, HMGCR, HNF1A, HNRNPK, HORMAD2, HOXB2, HOXB3, HOXC10, HOXC11, HOXC13, HOXC6, HOXC9, HPN, HRNR, HS2ST1, HSH2D, IGF1R, IL17RB, IL1RAPL2, IL32, INHBA, INO80, INTS9, IQCH, IQCK, IRF2BP2, ITGA2, ITGAL, KANSL1, KHDC1, KIAA0825, KIF24, KIF26B, KIF2C, KIF9, KIFC1, KIRREL3, KLC2, KLK12, KLRK1, KNCN, KRT12, KRT86, LAMA2, LAMP5, LETM2, LIMD1, LOC730098, LPIN2, LRP11, LRRC59, LRRN2, LY86, LYPD6B, MACROH2A1, MAD2L1, MAGI2, MANEAL, MAP2K6, MAP4K1, MAP7, MAP9, MASP2, MATN3, MBNL1, MDM2, MED14, MEP1B, MIA3, MICU2, MIDEAS, MINDY2, MMAA, MMADHC, MMP1, MMP10, MMP20, MMP3, MMP9, MPPE1, MRTFA, MSH6, MTMR3, MTREX, MUC5B, MYCBP, MYH2, MYH8, MYNN, MYO1D, MYO3B, MYO5B, MYO5C, MYO7B, MYRFL, N4BP1, NADK2, NAP1L1, NARS2, NDFIP2, NDP, NDUFB6, NDUFV2, NEBL, NEIL1, NEU4, NGF, NHERF1, NLK, NPNT, NPPA, NR2F2, NRDC, NUAK1, NUF2, NVL, OAZ3, OCIAD1, OIP5, PAAF1, PALLD, PAWR, PAXIP1, PCBD2, PCSK1, PCSK6, PDE9A, PER2, PGM2L1, PHLDA1, PIP5K1C, PIPOX, PLAC1, PLCD4, PLCL1, PLEKHB2, PMM2, POLB, POLQ, PON2, PPM1H, PPP1R35, PPP5C, PRB2, PRC1, PRLR, PROSER3, PRR11, PRR29, PRR36, PRRT3, PRSS23, PRSS8, PSCA, PSG8, PSMA8, PSMD14, PSMG3, PTPRD, PTPRR, PTPRT, PVALB, RABL2B, RAD51, RAET1E, RALGPS1, RASA1, RASGRP1, RB1, RBP2, RECQL4, RELT, REPS2, RGL3, RHBDL2, RHCE, RHD, RHOBTB2, RHOF, RHOXF1, RNF166, RNF212B, RNFT2, ROPN1L, RPRML, RSPO2, RUFY3, RUNX1, RUNX2, RUVBL1, SACK1F, SAP30, SCGB1D2, SCGB2A1, SCN1A, SCP2, SCUBE3, SEC14L2, SEC14L6, SEC61G, SEMA4D, SEMA4G, SERTAD4, SGMS2, SGO1, SHROOM2, SHROOM3, SIDT1, SINHCAF, SIRPG, SLC12A1, SLC18A2, SLC22A10, SLC22A23, SLC35F2, SLC7A11, SLC7A14, SMARCC1, SMARCD3, SMIM12, SMIM2, SNAI3, SNRPN, SNX24, SNX4, SOX9, SPATA17, SPATA6, SPTBN5, SRD5A3, SRSF11, ST6GALNAC2, ST8SIA6, STK31, SYNPO2L, SYNPR, SYT1, SYT13, SYT2, SYT9, TACR3, TADA1, TANC2, TATDN1, TCAF2, TCEAL3, TCL1A, TEDC2, TES, TGFB3, TGFBR3L, TGIF2, THBS2, THSD4, THSD7A, TICAM2, TMC3, TMCO1, TMED7, TMED7-TICAM2, TMEFF2, TMEM165, TMEM25, TMEM266, TMEM51, TMEM82, TMF1, TMPRSS4, TNR, TPRG1, TRABD, TRIM31, TRIM37, TRIM59, TRMT5, TRUB2, TSPEAR, TTC23, TTC36, TTC6, TTLL10, TUBB3, TWIST1, TXLNB, U2SURP, UBA3, UBE2Q1, UBR7, UBXN2B, UGDH, UMAD1, UNC5D, UPK2, UPP2, USP49, VAV3, VIPR2, WDFY4, WDR81, WDR90, XCR1, XPC, ZFPM1, ZGRF1, ZKSCAN7, ZMYND10, ZNF100, ZNF107, ZNF165, ZNF367, ZNF385D, ZNF420, ZNF556, ZNF587B, ZNF596, ZNF675, ZNF710, ZNF726, ZNF730, ZNF862, ZNF878, ZSCAN1, ZSCAN16, ZSCAN2
Column: 41598_2017_17811_MOESM2_ESM.xls-PC_NAT_pairs-Unnamed_146
Caption: Supplemental File 2

Genes (591): AADAC, AAMDC, ABCA9, ABCC9, ABHD4, ABLIM3, ACADL, ACOX1, ACOX2, ACSL5, ACSM5, ACTA2, ACYP2, ADAM29, ADAMTS18, ADAMTSL4, ADAMTSL5, ADAP2, ADCY3, ADCYAP1, ADGRF5, ADGRL3, ADIPOQ, ADIRF, ADRA1B, AFAP1L1, AKAP1, AKAP6, AKAP7, AKR1C2, AKT3, ALDH1A2, ALDH1L1, ALDH3A2, ALKAL2, AMOTL1, ANGPTL4, ANK2, ANKRD17, ANKRD40, ANTXR2, API5, AQP4, ARHGAP31, ARHGAP42, ARHGEF25, ARMC2, ART4, ASH1L, ASPH, ATF7, ATF7-NPFF, ATP11B, ATP13A5, ATP2A1, ATP2B4, ATXN1L, AVIL, BAALC, BBOX1, BCAN, BEND7, BET1L, BNC1, BNIP2, BNIP3L, BPI, BSG, BTBD1, C1QTNF9, C1QTNF9B, C22orf39, CA3, CA7, CABLES1, CACNA1H, CACNA2D1, CACNB1, CADM2, CALHM2, CALM1, CAV2, CAVIN2, CBFA2T3, CBR3, CCDC178, CCDC93, CCM2L, CCN5, CCND2, CD151, CD36, CDC42BPA, CDC42EP3, CDH12, CDH13, CDH20, CDH3, CDK14, CDKL3, CDKN2B, CEACAM19, CEBPA, CELF2, CFAP52, CHIT1, CHST9, CIMAP1C, CKMT2, CLCA4, CLIP3, CLMP, CLRN1, CNTNAP3, COBLL1, COL18A1, COL4A2, COL9A1, COTL1, CPQ, CRCP, CRIM1, CRTC3, CSMD1, CSPG4, CSRP1, CTIF, CYP11A1, CYYR1, DAPK2, DBX2, DDX59, DDX6, DENND3, DGAT2, DHDDS, DHX29, DIAPH2, DIPK1A, DLC1, DMD, DMP1, DNPEP, DOCK1, DRG1, DSCAM, DSEL, DSG1, DSG4, DSPP, DST, DTNB, DUSP8, DYNC1LI2, DYRK3, ECE1, EDA, EDNRB, EEA1, EEF1D, EFCAB14, EGFLAM, EGFR, EGR3, EHBP1, EHHADH, EHMT2, EIF4B, ELFN1, ELMOD3, ELN, EPB41L1, EPB42, EPHX1, ERO1A, ESAM, ESYT1, ETFB, EYS, F10, FABP5, FAM107A, FAM107B, FAM117A, FAM120B, FAM13A, FAM184A, FAM228A, FAM240C, FAM3D, FAM89A, FAT2, FBP2, FBXL12, FBXO34, FER, FERMT2, FGF1, FGF2, FGL2, FLNC, FMO2, FOXC2, FOXD3, FOXO1, FREM3, FRMD3, FRMD4A, FRY, FUT4, FXYD1, GABRP, GALNT12, GARIN4, GARRE1, GDE1, GHR, GIPC2, GJB7, GLI2, GLT1D1, GLYCTK, GNA11, GNAL, GNAS, GPC3, GPC6, GPR146, GPT, GREM2, GRIN2B, GSN, HCAR2, HEATR5A, HECA, HECTD4, HECW2, HERC1, HFM1, HLF, HOOK2, HOXA10, HOXA5, HOXA7, HOXB6, HOXD3, HSPA12A, HSPB6, HSPG2, ICAM4, ID4, IFNAR2, IFNG, IFRD1, IKZF4, IL17B, IL26, IL6ST, INPP5B, IQSEC3, IRAG1, ISM1, ITGA1, ITGA6, ITGA9, ITGBL1, ITPRIP, KALRN, KANK1, KBTBD11, KCNAB1, KCNE3, KCNIP1, KCNIP2, KCTD14, KCTD7, KDM4A, KIF13B, KIF25, KLHL2, KLHL8, KPNB1, L3MBTL4, LAMA1, LAMA2, LAMA4, LAMC1, LARGE1, LARP7, LARS1, LCT, LDB2, LEPR, LIFR, LILRA6, LIPE, LMOD1, LNX1, LOXL4, LPIN1, LRIG2, LRMDA, LRP4, LRRC34, LRRN3, LY6K, LYNX1, LYRM9, LYVE1, LZTR1, MACROD2, MAGI1, MAGI2, MAMDC2, MAP2K7, MAP3K20, MAP3K4, MAPRE1, MAPT, MARK1, MCCC1, MCF2L, MEDAG, MEF2C, MEOX2, MEST, MGST1, MID2, MLEC, MPPED2, MRAP, MRPS6, MRPS9, MSRB3, MTA1, MTCP1, MTX1, MUC19, MXRA7, MYADM, MYEOV, MYH11, MYL9, MYLK, MYO9A, MYOCD, MYOM1, NAPRT, NCALD, NCAM1, NCK2, NCKIPSD, NDRG2, NDUFS7, NECAB1, NEDD9, NEURL1B, NFATC3, NFE2L1, NGFR, NINJ2, NIPAL4, NOD1, NR1H2, NR3C1, NR5A2, NRP2, NTM, NUCB1, OLFML1, OPLAH, OSBPL9, OSTN, P2RX6, P2RY14, PARM1, PCDH12, PCOLCE, PDE11A, PDE2A, PDE3A, PDE3B, PDE4DIP, PDE7B, PDZD2, PDZD9, PEBP4, PENK, PER3, PGAP4, PGM5, PHB2, PICK1, PID1, PIK3CA, PINK1, PIWIL4, PKD1, PLXNA4, PMP22, PNPLA2, POLR2F, PPARGC1A, PPFIA2, PPFIBP1, PPP1R12B, PPP1R1C, PPP1R3B, PPP3CC, PRCD, PRICKLE2, PROX1, PRPF31, PRPH, PRSS55, PRUNE2, PTN, PTPN14, PTPN21, PTPRB, PTPRG, PTPRM, PTPRQ, PTPRS, PVR, PXN, PYGL, RAB1B, RABGEF1, RAP1B, RAPGEF3, RASGRF2, RB1CC1, RBM38, RBM46, RDH10, RELN, REXO1, RFTN1, RFX2, RGS5, RGS6, RHOQ, RIMBP2, RIMKLB, RIMS2, RIPOR1, RIPOR3, RNASE4, RNF11, RNF144A, RNF145, RNF157, RORA, RPS6KB2, RPTOR, RUNDC3A, RYR3, S100A1, SATB1, SATB2, SCD5, SCN9A, SDK1, SELENOM, SELENOP, SEMA3D, SEPTIN11, SEPTIN4, SETD7, SGCA, SH3BP1, SH3D19, SH3PXD2A, SHE, SIK2, SLC12A6, SLC14A2, SLC16A1, SLC1A3, SLC1A7, SLC22A3, SLC25A18, SLC25A25, SLC2A4, SLC2A9, SLC30A4, SLC35G2, SLC5A4, SLC7A10, SLC9A3, SLC9B1, SLCO4A1, SLIT3, SMAD1, SMARCA2, SMARCA5, SNCA, SNTB1, SNTG2, SNX29, SORBS3, SORD, SOSTDC1, SOX6, SPMIP2, SPNS2, SRGAP1, ST3GAL3, STAB2, STAG2, STEAP4, SUN2, SYNM, SYNPO, SYT15, TACC1, TACR1, TADA2B, TAF4B, TAL1, TANK, TAPT1, TBC1D14, TBC1D2B, TCF7L1, TENM2, TENM4, TEPSIN, TEX26, TFEB, THBS4, TIMP3, TIMP4, TIPARP, TJP1, TK2, TLN2, TM4SF18, TMC7, TMEM135, TMEM181, TMEM35A, TMOD1, TMOD3, TMPRSS11F, TNRC18, TNRC6A, TNS1, TNS2, TPPP, TRIM47, TRIM61, TRIP10, TRPM2, TSHR, TSHZ2, TSKU, TSPAN18, TSPAN3, TTC17, TTC28, TTC7B, TTYH1, UBXN6, UFD1, UGT2B11, UNC13C, UPB1, USP7, UVRAG, VAC14, VIM, VTI1A, WASF3, WDR81, WDR91, XKR4, XYLT1, ZBTB1, ZBTB16, ZBTB20, ZBTB38, ZBTB46, ZEB2, ZNF350, ZNF462, ZNF609, ZNF660, ZNF677, ZNRF3
Column: 41598_2017_17811_MOESM2_ESM.xls-PC_NAT_pairs-Unnamed_147
Caption: Supplemental File 2

Genes (21): ACSL6, AFF1, BRCA1, CAMTA1, CDKN2B, CEBPA, CTCF, GNA11, GNAS, HLF, HNF1A, HOXC11, MAP2K1, MSH2, MSH6, MYH11, PPP6C, RAP1GDS1, UBR5, WT1, ZFHX3
Column: 41598_2017_Article_17811.nxml--Coding_Gene_Name
Caption: pairs demonstrating deregulated correlation of expression in the tumor tissue are presented in Table **3**  Examples of spearman correlations between ncNAT and cancer-associated coding genes that are altered in tumors when compared to adjacent non-malignant tissuesACSL6AFF1BRCA1CAMTA1CDKN2BCEBPACTCFGNA11GNASHLFHNF1AHOXC11MAP2K1MSH2MSH6MYH11PPP6CRAP1GDS1UBR5WT1ZFHX3

Paper: PMC5727077
